Source: Rummagene, which extracts columns of genes from supplementary tables. Genes are given as human symbols even where the study used another organism, and not in the table's order.

Genes (245): C1QC, NR4A3, CD69, HLA-DMB, RPS23, RPS3, RPS26, GZMH, H2AZ1, TSC22D3, RPL13A, PLIN2, LEPROTL1, HSPA1A, HSPD1, SMC4, TUBA4A, ASPM, CST3, MATK, UBE2C, UBC, DNAJA4, IL2RA, HMGN2, H4C3, CPVL, NUSAP1, EREG, LDHB, SARAF, APOBEC3G, HSP90AA1, FABP5, HLA-DPB1, HLA-DQA1, CLIC3, PPA1, TPX2, CTSB, LIME1, IL7R, DUSP4, CD300E, AFF3, HSPA6, GZMM, HSPE1, CTSW, CRIP1, HSPA1B, CCL3, TIGIT, PRF1, CD1C, CD79B, RPSA, HLA-DQB1, TSPO, KLRC1, TNFRSF4, CCR7, CSTA, CKS1B, TUBB, PCNA, FN1, APOE, RPS8, EEF1G, CD52, ICOS, EEF1B2, ZFAND2A, ID3, S100A9, RPL18A, SNX3, CXCL8, HSPH1, SPON2, STMN1, IL2RG, CD74, TNFRSF13C, APOBEC3A, KLRD1, PTTG1, HLA-DRB5, LGALS2, OLR1, XCL1, GZMA, LST1, IL1B, FCGR3A, CD27, RRM2, C1QB, CTSS, CENPF, DUSP6, BTG2, FCGR2B, RANBP1, NPC2, HMGB1, LTB, NUCKS1, KLRB1, RALGPS2, TNFRSF9, MKI67, CMC1, CD3D, TUBA1B, GNLY, NR4A2, TXN, IL2RB, HSP90AB1, RPS11, S100A6, TOP2A, RPL10A, STK17A, CSF2RA, ATP2B1, CD7, DNAJA1, AREG, HLA-DQA2, FGFBP2, LYZ, SPOCK2, RPS5, CORO1B, SYNE2, APOC1, HOPX, CXCL3, UBB, RUNX3, CD37, MS4A1, TYMS, FCN1, MAF, IGFBP2, ISG15, C1orf54, SERPINB1, CCL3L1, VCAN, IFNG, CLEC10A, RPL5, LY9, YPEL5, CCL4L2, HLA-DPA1, RPS27A, PPP2R5C, IL32, TIMP1, DNAJB1, SGK1, HLA-DRA, CORO1A, DUT, SOD1, HLA-DRB1, SLC25A37, CRTAM, CACYBP, TREM1, GADD45A, H2AZ2, TBC1D4, IER3, XCL2, CD3E, CCL5, RPS15A, CTSC, CD160, JCHAIN, S100A4, JUN, COXFA4L3, CD79A, RPS18, THBS1, ARID5B, FCER1A, TMSB10, C1QA, GZMK, CST7, JUND, HSPA8, KRT81, TNFRSF18, DOK2, PCLAF, IFITM3, CD2, SLC11A1, RPS29, DEK, NCOR2, CD247, RPS27, CTLA4, BCL11B, UBE2S, BANK1, RPS12, BATF, KRT86, HLA-DMA, IFITM2, PSAP, CXCR4, ARL4C, S100A8, PIK3R1, TKT, CD3G, ZFP36L2, GZMB, NKG7, GPR183, FOXP3, HMGB2, S100A12, SRSF7, GPNMB, DUSP2, ACTB, SERPINB2, SPP1, CSF3R, CTSD, FTL
Column: media-2.xlsx-Decidua_3GEX-Unnamed_6
Caption: was excluded from all downstream analyses. List of cluster specific markers is provided in **Supp Table 2**

Genes (247): H3C10, MYADM, GPR183, CTSA, NCR3, CENPF, H2AC16, GZMK, TMPO, IL6ST, LMNA, FCRL6, ID3, UBB, BACH2, CAMK4, CCR8, HSP90AA1, CSF1, ENO1, HOPX, SERINC5, ADGRG1, IFI27, ASPM, FOXP1, ANXA1, MT-ND5, HLA-DQA1, ID2, DNAJB4, FXYD2, PFKFB3, TYROBP, ITM2C, CREM, TOP2A, TNF, IL2RA, TNFSF9, MAP3K8, ICOS, HMGB2, H3C2, C1orf21, CTSC, TIGIT, NKG7, SMC4, KLRK1, H1-4, FRMD4B, ISG15, CACYBP, DNAJB1, CCL3, CCL5, MT-ND6, HSPA1A, SAMSN1, SF1, LITAF, PTGES3, IFITM3, S100A10, CRTAM, CD55, PPP1R15A, ERN1, AOAH, MKI67, ZNF683, HSPA1B, TUBA4A, HLA-DQB1, TNFRSF4, HSPA6, ABLIM1, GNA15, IKZF2, DUSP5, RRM2, NR4A2, FLNA, IL2RB, HSPD1, DNAJB6, BAG3, CST7, PLEK, TENT5C, LEF1, MT-ND4, KLRC2, HLA-DRB1, LAIR2, C12orf75, DUT, CARD16, TNFAIP3, H4C6, HMGB1, ZFP36L2, CDKN1A, CD74, CD7, MT-CO2, DNAJA1, GZMA, PRSS23, CXCR3, GAPDH, PIK3R1, IFI6, GK, AHSA1, DUSP1, IFITM2, MT-ND4L, TUBA1B, CTSW, MT-ATP8, DDIT4, NDFIP1, PELI1, CD63, ZEB2, FAS, HLA-DPA1, CX3CR1, IFI44L, TNFRSF1B, IL7R, CD70, HLA-DPB1, LGALS1, BATF, HCST, NUSAP1, LYST, MT-ND1, HSPA8, FGFBP2, TUBB, FOXP3, PCNA, ZFAND2A, HSPH1, GZMH, FOSB, CAPG, KLRB1, MT2A, STIP1, IFNG, TNFRSF18, CCR7, PRF1, MT-ND3, GADD45A, HMGN2, HLA-DRB5, TPX2, MAML2, MAFF, GADD45B, ADAM19, MCM7, VIM, SELL, NFKBIA, PHLDA1, TYMS, APOBEC3G, XCL2, NAMPT, CTLA4, JUN, SPON2, DUSP4, FCGR3A, RHOB, HLA-DRA, MT-ND2, FTH1, H2AZ1, PCLAF, EGR1, GLIPR2, CDC42EP3, KLF10, H1-2, LGALS3, CRIP1, SPATS2L, KLRC1, SH3BGRL3, TNFRSF9, UBC, KLRD1, COTL1, IL32, ARID5B, ZFP36, KLRG1, HSPE1, S100A4, RGCC, XCL1, TOB1, NEU1, ACTB, BHLHE40, H1-5, DNAJA4, MT-CYB, CCL4L2, H4C3, FOS, FUS, S100A11, MT-CO3, SYNE1, GZMB, STMN1, CD8A, CD8B, CCL4, TIMP1, S100A6, TGFBR3, TBC1D4, PATL2, GNLY, HSP90AB1, MT-ATP6, NFKB1, USP3, PDE4D, DEK, SPRY2, STAM, HSPB1, PDE3B, ATF3, LAYN, RGS16
Column: media-2.xlsx-Decidua_T_cells_5GEX-Gene
Caption: was excluded from all downstream analyses. List of cluster specific markers is provided in **Supp Table 2**

Genes (222): CD8B, MT-CO1, SLC7A5, SH3BGRL3, KLRB1, CMC1, MAL, IFIT3, RPS21, RPL5, CD52, CEBPD, ID2, GATA3, COTL1, KLRD1, CCNL1, MT-ND6, KLRG1, CST7, NR4A2, S100A4, TNFRSF4, SRSF7, RPS5, MT-ND2, PTPRC, CAMK4, DDX17, ZC3HAV1, PLP2, BTG1, PFN1, GZMA, IFNG, RPL35A, BHLHE40, FTH1, HLA-DRB5, AHNAK, DDX3X, CTSW, RNF19A, CD99, NKG7, SF1, CDKN1A, ARL4C, CD8A, NFKB1, VIM, CCL5, RPL34, CCL3, TPT1, ZFP36L2, TSC22D3, RPL11, RPS18, AQP3, ZNF683, CD55, S100A10, FCGR3A, LEF1, OASL, UCP2, SAMSN1, RPL9, TAGLN2, EML4, HLA-DRA, NDFIP1, B2M, MT-ATP8, MT-ND4, CCL4, MT-ND5, ETV3, KLF6, STMN1, TNF, RPL37, IL32, RPS13, SPOCK2, HSPA5, RPS6, RPL19, CCL4L2, SRRM2, GZMK, EEF1G, RPS14, LMNA, HLA-C, FOXP1, RPS3A, DNAJB6, YPEL5, RPL12, RNF213, TUBA1B, SARAF, RGCC, HCST, PRF1, NFKBIZ, CFL1, TUBA4A, PMAIP1, MT-CYB, PDE3B, RPL13, S100A6, IER2, PPP1CA, RPL39, MT-CO2, RPL4, IL6ST, MT-ND1, H4C3, TOB1, RPS12, LDHA, RPL18, PTGER4, ACTB, DDIT4, FOS, IFITM2, FGFBP2, PRRC2C, SPON2, ANXA1, RAPGEF6, TNFAIP3, HMGB2, DUSP2, RPL21, LTB, MYL12A, TYROBP, IFITM3, HERPUD1, JUNB, CCR7, SFXN1, RPL22, EEF1B2, NOSIP, CXCR4, FXYD5, GAPDH, TXNIP, NCR3, IFIT2, ERN1, CCR6, MT-ND4L, PTGDS, HLA-DRB1, RPL7, RPS23, CORO1A, IL7R, RPS28, LSP1, MT2A, PELI1, FUS, GPR183, ATP5F1E, RPL10A, HOPX, CD74, SAT1, MT-ATP6, HMGN2, HLA-DPB1, MT-ND3, ZFP36, GZMM, NFKBIA, JUN, CYBA, DUSP1, RPLP1, HNRNPA2B1, CALM1, HLA-DPA1, UBC, IFIH1, EZR, RPS8, EFHD2, CD69, GNLY, CLIC1, TIMP1, MAP3K8, SELL, RGS1, LGALS1, PRDM1, EIF1, SNX9, ACTG1, TMSB4X, GZMB, RPL32, MT-CO3, H3-3B, CRIP1, ITGB1, LDHB, PPP1R15A, SRGN, GZMH, DSTN, PDE4D
Column: media-2.xlsx-Blood_T_cell_comparisons_5GEX-Gene
Caption: was excluded from all downstream analyses. List of cluster specific markers is provided in **Supp Table 2**

Paper: PMC8404883
